Gene lists read by software from the paper's tables and supplementary files (Rummagene). Names were converted to human gene symbols, whatever the organism studied; row order is not kept.

Genes (28): CD14, CD19, CD34, CD38, CD3E, CD4, CD48, CD7, CD82, CFD, CXCR4, GLIS3, HNRNPA1, LYVE1, MYH2, NCAM1, OAZ1, PAX7, PDGFRA, PLIN1, RUNX2, SAT1, SGCA, SMN1, SPRY1, SRM, THY1, VCAM1
Column: 41467_2025_58897_MOESM3_ESM.xlsx-Mouse_lemur_tools-Unnamed_2

Genes (104): ALDH3A1, CDH15, CDKN1C, CHD1, CHRDL2, CHRNA1, CHRNB1, CNN3, CUX1, DAG1, DLK1, DNAJB6, EDN3, EEF1A1, EMP2, EZR, FGFR4, GAPDH, GLIPR2, GPC3, HMGN1, HMGN2, ITM2A, LGALS1, MEGF10, MEST, MYC, MYF5, MYLK2, MYOC, NACA, NCALD, NCAM1, NOTCH3, OLFML2B, PDLIM3, PDLIM4, PON2, PPIA, PPP1R14B, PRMT1, RAPSN, RPL10A, RPL12, RPL13, RPL13A, RPL18, RPL18A, RPL19, RPL23A, RPL24, RPL26, RPL27A, RPL29, RPL3, RPL30, RPL31, RPL32, RPL34, RPL35, RPL35A, RPL36, RPL37, RPL37A, RPL4, RPL5, RPL8, RPLP0, RPS13, RPS14, RPS15, RPS15A, RPS17, RPS18, RPS19, RPS2, RPS24, RPS25, RPS26, RPS27, RPS27A, RPS3, RPS3A, RPS4X, RPS5, RPS6, RPS7, RPS8, RTN2, SERINC2, SERTM1, SGCA, SGCG, SLC25A6, SPARCL1, SPATS2L, SPG21, TNNT1, TSC22D3, TSPAN15, TUBB6, VWA1, ZBTB20, ZC3H10
Column: 41467_2025_58897_MOESM4_ESM.xlsx-Cell_type_enriched_genes_in_SS2-Unnamed_0

Genes (126): ABCA10, ABCA6, ABI3BP, ADA, ADAP2, ADM, AGTR1, AKAP12, ANXA5, APOD, AQP1, ARHGDIB, ARPC1B, ASPN, AVPR1A, B2M, C1QA, C1R, C1S, CALM1, CD248, CD34, CD68, CD74, CD83, CDA, CFD, CHIT1, CILP, CLDN5, CLEC3B, COL1A1, COL1A2, COLEC12, CSF1R, CST3, CTSB, CTSC, CTSH, CTSS, CXCL12, DCN, DHRS3, DKK3, DPT, DSE, DUSP2, EBF1, EFEMP1, EMCN, ESAM, FABP5, FBLN1, FBLN5, FCER1G, FCGRT, FMO2, FNDC1, FTH1, FXYD5, GAS6, GIMAP6, GJA1, GPX3, GYPC, HMCN1, ID2, IFI30, IGFBP6, IL33, LGALS3BP, LHFPL6, LPL, LUM, LYZ, MAFB, MAN1A1, MEF2C, MEOX2, MFAP2, MFAP4, MFAP5, MGLL, NIBAN1, NID2, NPC2, OLFML3, PCOLCE, PDGFRB, PDLIM1, PGLYRP1, PI16, PLAUR, PLTP, PODN, PPP1R15A, PRRX1, RAMP2, RASL11A, RUNX1T1, SDCBP, SEC14L1, SELENOP, SERPINA5, SERPINF1, SMOC2, SOD3, SRGN, SULF2, TGFBI, THBD, THBS2, THY1, TINAGL1, TMEM176A, TMEM88, TMSB10, TMSB4X, TNFAIP6, TNS1, TNXB, TREM1, TYMP, TYROBP, UPP1, ZFP36
Column: 41467_2025_58897_MOESM4_ESM.xlsx-Cell_type_enriched_genes_in_SS2-Unnamed_1

Genes (137): ABCA10, ABI3BP, ABLIM1, ADM, AKAP12, ANGPTL2, APOD, ASPN, AVPR1A, BGN, C1QTNF5, C1R, C1S, CCDC80, CD248, CD34, CFD, CHRDL1, CILP, CLEC3B, COL14A1, COL1A1, COL1A2, COL3A1, COL5A2, COL6A1, COL6A2, CRABP2, CRISPLD2, CTSK, CXCL12, CXCL14, DCN, DDR2, DKK3, DPT, EBF1, ECM1, EFEMP1, F3, FAP, FBLN1, FBLN2, FBLN5, FBN1, FCGRT, FIBIN, FNDC1, FSTL1, GAS1, GAS6, GFPT2, GPC6, GPX3, GSN, GSTM3, GYPC, HAS1, HMCN1, HMCN2, HSPA6, IGF1, IGFBP6, ISLR, LAMA2, LAMB1, LAMB2, LAMC1, LAPTM4A, LGALS3BP, LOXL1, LOXL2, LRP1, LTBP4, LUM, MAN1A1, MFAP2, MFAP4, MFAP5, MITF, MMP2, MPZL1, MXRA8, NID1, NID2, NOVA1, NUPR1, OAF, OLFML3, PAMR1, PCOLCE, PDGFD, PDGFRA, PDGFRB, PI16, PLPP3, PLXDC1, PLXDC2, PMP22, PODN, PPL, PRRX1, PRRX2, PTGES, PTGS1, RARRES1, RARRES2, RBP4, RUNX1T1, S100A4, SCARA3, SCARA5, SELENOM, SELENOP, SERPINF1, SERPING1, SMG6, SMOC2, SOD3, SPARC, SPON2, SRPX, SVEP1, TFPI2, TGFBR2, TGFBR3, THBS2, THBS3, THY1, TNFAIP6, TNXB, TSKU, TYMP, UAP1, UGDH, VASN, VIT
Column: 41467_2025_58897_MOESM4_ESM.xlsx-Cell_type_enriched_genes_in_SS2-Unnamed_2

Genes (115): ADA, ADGRE5, ADGRF5, ADRB2, AQP1, ARL4C, ATP5F1E, BCAM, C1QA, CAVIN2, CCL14, CCL15, CD74, CD83, CDH15, CDK2AP2, CFL1, CHCHD10, CHRDL2, CHRNA1, CHRNB1, CLDN5, CLEC10A, CRLF2, CSF1R, CTNND1, CTSH, CTSS, CTSZ, CUX1, CXCR4, DAG1, DES, DNAJB6, DPP7, DUSP2, ECSCR, EDN3, EGFL7, ESAM, EZR, F11R, F13A1, FABP5, FCER1G, FCGR2B, FGFR4, FOLR2, FTH1, GALNT18, GAPDH, GIMAP4, GIMAP6, GIMAP7, HBEGF, HCST, HEY1, HMGN1, HSPB1, IDO1, IL10RA, IL1B, IL1R2, ITGA6, KIAA1217, LAPTM5, LIPA, LYZ, MAL, MAP3K14, MCAM, MEF2C, MEGF10, MFNG, MPEG1, MRC1, MYF5, MYLK2, NCALD, NCAM1, NINJ1, NOTCH3, PALMD, PDLIM3, PFN1, PGLYRP1, PGM5, PON2, PPIA, PPP1R14B, RAPSN, RASSF3, RTN2, SERINC2, SERTM1, SGCG, SIK1, SPATS2L, SPI1, SRGN, SYNGR2, TINAGL1, TMEM52, TMEM88, TNNT1, TPM2, TREM1, TREM2, TSPAN13, TSPAN15, TSPAN7, TYROBP, VAMP8, VSIG4, YWHAE
Column: 41467_2025_58897_MOESM4_ESM.xlsx-Cell_type_enriched_genes_in_SS2-Unnamed_3

Genes (396): AASDH, ABCA1, ABCA6, ABHD2, ABHD3, ACSM5, ACSS1, ACTA1, AGPAT2, AGTR1, AHI1, AKR1B1, ALDH1A3, AMD1, APCDD1, APOL6, ARHGAP26, ARHGEF7, ARL5B, ART4, ASS1, ATF7IP2, ATOH8, ATP6V0E2, AVIL, B4GALT2, B4GALT7, BCAT1, BCL6, BEX4, BHLHE41, BID, BLVRB, BMP6, BTG3, BTN2A2, C11orf96, C2, C7, CADPS2, CALCOCO2, CAPRIN2, CASP3, CBX6, CCDC28A, CCDC68, CCNB1IP1, CCT6A, CD46, CD63, CD70, CD82, CDK6, CDO1, CENPH, CERCAM, CFD, CHCHD10, CHST15, CIRBP, CLCF1, CLCN3, CLCN6, CLEC11A, CLSTN1, CMTM3, CMYA5, CNRIP1, COL27A1, CORO6, COX7A1, CPB1, CPVL, CREB3L4, CRKL, CYBRD1, CYSLTR1, DDIT4, DDX23, DHX29, DIO3, DIXDC1, DLK1, DNER, DOC2B, DPP4, DPP7, DPYD, DPYS, DPYSL3, DSN1, DSP, DUOX2, DUSP14, DUSP23, DUSP4, DUSP5, DVL3, ECHDC1, EFEMP1, EFHD1, EGFR, EGR3, EIF4EBP2, ENPP1, EPS8, ERN1, F8, FAH, FAM107A, FAM13A, FAM3C, FGD4, FGR, FHL2, FHL3, FKBP11, FKBP5, FLNC, FLYWCH2, FMO3, FN3KRP, FNIP2, FPR1, FRMD3, G0S2, GFOD1, GGT5, GLIS3, GMNN, GNA12, GNAI1, GNG7, GSTK1, GUCY1A2, GYPC, HDDC2, HEBP1, HEBP2, HEG1, HHIPL1, HIPK2, HMCN1, HMGN3, HNMT, HNRNPA1, HNRNPUL1, HOXA9, HOXB3, HOXD8, HSPB7, ICAM4, IER5L, IGF2, IGFBP2, IGFBP4, IL33, INPP1, IPO7, IRF2BP2, IRS2, ISG20, ITGAV, ITM2A, KALRN, KCNE1, KCNE3, KCNQ1, KIF13B, KIF20B, KLF12, KRT10, LMO3, LPCAT1, LRRK2, LSR, LTBP2, LYST, MAP3K13, MATN2, MDK, MEF2D, MERTK, MFSD12, MGAT5, MGST3, MME, MMP28, MPPE1, MSRB3, MTIF3, MYBPC1, MYF6, MYH10, MYL2, MYL6B, MYOM3, N4BP2L1, NAP1L2, NCK2, NCKAP1, NDFIP1, NDUFS5, NFASC, NFATC2, NICOL1, NME4, NMRAL1, NOL8, NOSTRIN, NOVA1, NQO2, NR2F1, NR4A3, NTRK3, NUAK1, NUDT16, NUMB, OCIAD2, OSBPL1A, PALLD, PARVG, PCBD1, PCGF2, PCID2, PDE3A, PDE4D, PDGFC, PDGFD, PDK4, PDLIM2, PDLIM3, PDPR, PER2, PERP, PHACTR1, PHYH, PIGC, PIGG, PIK3AP1, PKHD1L1, PLCG1, PLEKHA7, PLXDC1, PLXDC2, PMAIP1, PNMT, POLI, POLR2A, PON2, PPDPF, PPP1R14A, PPP1R1A, PPP1R3B, PREPL, PRKRA, PSMF1, PSTPIP2, RAB20, RAB27A, RAB4A, RARRES1, RASD1, RETN, REV3L, RFTN2, RHOU, RIMKLB, RNASE2, RNF144B, ROBO3, RPH3AL, RPL26, RPL30, RPL34, RPS6KA3, RRAGB, RUNX1T1, S100A2, S100A4, SACS, SAP18, SAT2, SATB1, SAXO6, SCUBE2, SDC2, SDR39U1, SECISBP2, SEL1L3, SELE, SELL, SEMA3E, SEMA3G, SERPINA5, SESN1, SESN3, SGCA, SH2B2, SH2B3, SHMT1, SHPRH, SHROOM4, SLC39A8, SLC40A1, SLC7A8, SLCO2A1, SLCO4A1, SLIT2, SLN, SNN, SNX29, SNX9, SORL1, SOX5, SPATS2L, SPOCK1, SPOCK2, SPRED3, SREK1IP1, SRRM3, SRSF9, SSH1, ST6GAL1, STEAP2, SYNPO2, TAB3, TACC1, TAGLN, TBC1D9, TBL1XR1, TBX2, TC2N, TCEA2, TDG, TEAD4, TESC, TIGIT, TMEM126B, TMEM154, TMEM181, TMEM182, TMEM87A, TMEM91, TMSB15A, TNFRSF14, TNFSF10, TNFSF12, TNNC1, TNNI1, TPD52L1, TPRG1, TRAF5, TRAM2, TRAPPC2, TRAT1, TRMT5, TRPM2, TTN, TUSC1, TYMP, UHMK1, UPP1, USP53, UXT, VAMP5, VEZT, VOPP1, VPS13C, VSIG4, VWF, WDFY2, XIRP1, XRCC5, XRN1, XYLT1, ZBTB37, ZBTB38, ZBTB4, ZDHHC14, ZFYVE16, ZFYVE9, ZNF146, ZNF292, ZNF316, ZNF354C, ZNF366, ZNF394, ZNF451, ZNF518A, ZNF583, ZNF652, ZNF654, ZNF704, ZNF791, ZSCAN18
Column: 41467_2025_58897_MOESM5_ESM.xlsx-HumanLemur-symbol_human

Genes (387): AASDH, ABCA1, ABCA6, ABHD2, ABHD3, ACSM5, ACSS1, ACTA1, AGPAT2, AGTR1, AHI1, ALDH1A3, AMD1, APCDD1, ARHGAP26, ARHGEF7, ARL5B, ART4, ASS1, ATF7IP2, ATOH8, ATP6V0E2, AVIL, B4GALT2, B4GALT7, BCAT1, BCL6, BEX4, BHLHE41, BID, BLVRB, BMP6, BTG3, C2, C7, CADPS2, CALCOCO2, CAPRIN2, CASP3, CBX6, CCDC28A, CCDC68, CCNB1IP1, CCT6A, CD46, CD63, CD70, CD82, CDK6, CDO1, CENPH, CERCAM, CFD, CHCHD10, CHST15, CIRBP, CLCF1, CLCN3, CLCN6, CLEC11A, CMTM3, CMYA5, CNRIP1, COL27A1, CORO6, CPB1, CPVL, CREB3L4, CRKL, CYSLTR1, DDIT4, DDX23, DHX29, DIO3, DIXDC1, DLK1, DNER, DOC2B, DPP4, DPP7, DPYD, DPYS, DPYSL3, DSN1, DSP, DUOX2, DUSP14, DUSP23, DUSP4, DUSP5, DVL3, ECHDC1, EFEMP1, EFHD1, EGFR, EGR3, EIF4EBP2, ENPP1, EPS8, ERN1, F8, FAH, FAM107A, FAM13A, FAM3C, FGD4, FGR, FHL2, FHL3, FKBP11, FKBP5, FLNC, FLYWCH2, FMO3, FN3KRP, FNIP2, FPR1, FRMD3, G0S2, GFOD1, GGT5, GLIS3, GMNN, GNA12, GNAI1, GNG7, GSTK1, GUCY1A2, GYPC, HDDC2, HEBP1, HEBP2, HEG1, HHIPL1, HIPK2, HMCN1, HMGN3, HNMT, HNRNPA1, HNRNPUL1, HOXA9, HOXB3, HOXD8, HSPB7, ICAM4, IER5L, IGF2, IGFBP2, IGFBP4, IL33, INPP1, IPO7, IRF2BP2, IRS2, ISG20, ITGAV, ITM2A, KALRN, KCNE1, KCNE3, KCNQ1, KIF13B, KIF20B, KLF12, KRT10, LMO3, LPCAT1, LRRK2, LSR, LTBP2, LYST, MAP3K13, MATN2, MDK, MEF2D, MERTK, MFSD12, MGAT5, MGST3, MME, MMP28, MPPE1, MSRB3, MTIF3, MYBPC1, MYF6, MYH10, MYL2, MYL6B, MYOM3, N4BP2L1, NAP1L2, NCK2, NCKAP1, NDFIP1, NDUFS5, NFASC, NFATC2, NME4, NMRAL1, NOL8, NOSTRIN, NOVA1, NQO2, NR2F1, NR4A3, NTRK3, NUAK1, NUDT16, NUMB, OCIAD2, OSBPL1A, PALLD, PARVG, PCBD1, PCGF2, PCID2, PDE3A, PDE4D, PDGFC, PDGFD, PDK4, PDLIM2, PDLIM3, PDPR, PER2, PERP, PHACTR1, PHYH, PIGC, PIGG, PIK3AP1, PKHD1L1, PLCG1, PLEKHA7, PLXDC1, PLXDC2, PMAIP1, PNMT, POLI, POLR2A, PON2, PPDPF, PPP1R14A, PPP1R1A, PPP1R3B, PREPL, PRKRA, PSMF1, PSTPIP2, RAB20, RAB27A, RAB4A, RARRES1, RASD1, RETN, REV3L, RFTN2, RHOU, RIMKLB, RNASE2, RNF144B, ROBO3, RPH3AL, RPL26, RPL30, RPL34, RPS6KA3, RRAGB, RUNX1T1, S100A2, S100A4, SACS, SAP18, SAT2, SATB1, SAXO6, SCUBE2, SDC2, SDR39U1, SECISBP2, SEL1L3, SELE, SELL, SEMA3E, SEMA3G, SERPINA5, SESN1, SESN3, SGCA, SH2B2, SH2B3, SHMT1, SHPRH, SHROOM4, SLC39A8, SLC40A1, SLC7A8, SLCO2A1, SLCO4A1, SLIT2, SLN, SNN, SNX29, SNX9, SORL1, SOX5, SPATS2L, SPOCK1, SPOCK2, SPRED3, SREK1IP1, SRRM3, SRSF9, SSH1, ST6GAL1, STEAP2, SYNPO2, TAB3, TACC1, TAGLN, TBC1D9, TBL1XR1, TBX2, TC2N, TCEA2, TDG, TEAD4, TESC, TIGIT, TMEM126B, TMEM154, TMEM181, TMEM182, TMEM87A, TMEM91, TMSB15A, TNFRSF14, TNFSF10, TNFSF12, TNNC1, TNNI1, TPD52L1, TPRG1, TRAF5, TRAM2, TRAPPC2, TRMT5, TRPM2, TTN, TUSC1, TYMP, UHMK1, UPP1, USP53, UXT, VAMP5, VEZT, VOPP1, VPS13C, VSIG4, VWF, WDFY2, XIRP1, XRCC5, XRN1, XYLT1, ZBTB37, ZBTB38, ZBTB4, ZDHHC14, ZFYVE16, ZFYVE9, ZNF146, ZNF292, ZNF316, ZNF354C, ZNF366, ZNF394, ZNF451, ZNF518A, ZNF583, ZNF652, ZNF654, ZNF704, ZNF791, ZSCAN18
Column: 41467_2025_58897_MOESM5_ESM.xlsx-HumanLemur-symbol_lemur

Genes (521): ABHD5, ABL2, ACTN4, ACVRL1, ADAMTS4, ADI1, ADK, ADPRH, AFF4, AGPAT4, AK3, AKAP12, AKT2, ALOX5, AMOTL1, ANGPT1, ANGPTL2, ANK1, ANKRD1, ANXA6, AP3S1, APOLD1, APRT, ARC, AREG, ARHGDIA, ARHGEF3, ARMCX2, ASB5, ASPH, ASPN, ATF1, ATF5, ATG12, ATL3, ATP1B1, ATP2C1, ATP6V0D1, ATP8B1, B3GALNT2, B4GALT5, BASP1, BCL10, BCL3, BGN, BIRC3, BMP2, C1D, CALM2, CALU, CAMK1D, CAMK2N1, CAT, CBFA2T3, CBX4, CCDC3, CCDC47, CCDC50, CCND1, CCND3, CCNG2, CCR4, CCRL2, CCT4, CD247, CD300LG, CD40, CD6, CD84, CD93, CDC42EP4, CDC42SE2, CDKN1A, CDV3, CEBPD, CHIC2, CHODL, CHORDC1, CILP, CILP2, CLNS1A, CNN2, CNOT3, COL15A1, COL1A2, COL3A1, COL4A2, COL5A3, COL6A1, COL6A3, CP, CPD, CPE, CPNE3, CR1, CREM, CRLF3, CRTAP, CSRP2, CTDSP2, CTLA4, CTPS2, CTSH, CTSS, CXCL14, CYB5R3, DDX54, DEPTOR, DGAT1, DMD, DNAJA1, DNAJB1, DNAJB6, DPH3, DPP4, DUSP10, DUSP3, DUSP4, E2F4, ECI1, ECM2, EDNRB, EEF1A1, EEIG2, EFEMP2, EHD1, EHD2, EIF4EBP1, EIF4G3, EIF6, ELF1, ELL, ELN, EMB, EMILIN1, EMP1, ENPP4, ERGIC1, ERO1A, ETNK1, EXOSC6, F2R, FABP4, FADS3, FAM168B, FAM53C, FCGRT, FCRL1, FEM1A, FILIP1L, FKBP8, FLCN, FMOD, FN1, FOSL1, FOSL2, FRMD4B, FSCN1, FUNDC2, FUT8, G3BP1, GADD45G, GADD45GIP1, GALNT2, GAS2L3, GAS7, GATM, GBP5, GCH1, GDF10, GEM, GGT5, GLIPR1, GLRX, GNA11, GNB4, GNL3, GPM6B, GPR132, GPRC5A, GPX3, GRPEL1, GXYLT1, H6PD, HELB, HMGN2, HNRNPA3, HNRNPH2, HOXB7, HPGD, HS3ST1, HS3ST3B1, HSP90AA1, HSPB1, HSPH1, ICAM1, IDI1, IER5, IFNAR1, IFNGR1, IFNGR2, IFRD1, IGFBP5, IGFBP6, IGFBP7, IL13RA1, IL15RA, IL6, IL6ST, INF2, INMT, INSIG1, INSR, IRAK3, ISG20L2, ITGA6, ITGBL1, ITM2C, ITPKC, JUND, KANK2, KCNB1, KCNN4, KDM6B, KDSR, KHDRBS3, KIN, KLC1, KLF13, KLHL21, KLHL6, KPNA2, LAIR1, LAMB1, LARP4, LASP1, LDLR, LEPROT, LGALS8, LIMA1, LIMS2, LIN7A, LITAF, LMNA, LOX, LPIN1, LPL, LPXN, LRIG1, LRPAP1, LRRC32, LSM14A, LSM2, LSM4, LSP1, LTBP1, LUM, LUZP1, LY6E, LYPLA1, MAF, MAFB, MAGOHB, MAK16, MAPKAPK2, MARCKSL1, MAT2A, MDFIC, MFAP4, MFHAS1, MGP, MID1IP1, MIF4GD, MLF1, MLYCD, MMP19, MPP7, MPRIP, MPZL3, MRPL42, MS4A7, MSX1, MXRA7, MYD88, MYL9, MYOC, NCOA3, NDRG1, NDUFA5, NDUFB3, NEGR1, NFIL3, NGDN, NHERF2, NIP7, NNMT, NOAZFP, NOLC1, NOM1, NOP58, NPM1, NRARP, NRP1, NTRK2, NUP62, OLFML3, OPA3, ORAI2, ORMDL1, P2RX7, P4HA1, PABPC4, PAICS, PAMR1, PANX1, PARVB, PCOLCE2, PCSK7, PDE12, PDE3B, PDLIM5, PEA15, PECAM1, PENK, PFKFB3, PGAP1, PGP, PHLDA1, PHLDB1, PI16, PIGP, PIK3C2A, PIK3IP1, PKD2, PLAC8, PLAUR, PLCXD2, PLEKHB2, PLEKHM2, PLK2, PLOD3, PLTP, PLVAP, PMEPA1, POLE4, POLR3D, POLR3K, POU2AF1, PPM1D, PPP1R3C, PRDX3, PRELP, PRNP, PROS1, PRR13, PSAP, PSEN1, PSMB6, PSMD9, PTGIS, PTMA, PTOV1, PTPN1, PTPN7, PTPRJ, PTX3, PUM1, PVR, RAB11FIP1, RAB35, RAB5B, RAB6B, RALB, RAMP3, RAPGEF5, RASA3, RASD1, RASGEF1B, RASSF4, RBBP4, RBMS2, RCAN3, RDX, REEP3, REEP5, REL, RFK, RGS1, RGS10, RGS16, RGS2, RHBDF2, RHEB, RNASEK, RNF122, RNF166, RNPS1, RPF1, RPL7L1, RPP14, RRAD, RSU1, RUVBL1, RXRA, S1PR1, S1PR3, S1PR4, SAMD3, SAMD4A, SAMHD1, SAMSN1, SAP30, SAR1A, SC5D, SCN1B, SEC31A, SEH1L, SERPINE1, SERPINF1, SERPING1, SERPINH1, SERTAD2, SFRP4, SGCB, SGCE, SGK1, SH3BGRL, SH3BP4, SH3BP5, SH3PXD2B, SIPA1L1, SLAMF6, SLC1A5, SLC25A46, SLC25A5, SLC31A2, SLC35E1, SLC39A14, SLC43A3, SLC44A2, SLC6A6, SLC7A5, SLFN5, SMAGP, SMC1A, SMOC2, SNAP29, SNAPC5, SNCG, SOBP, SP1, SPAG9, SPARCL1, SPINT2, SPSB1, SRGN, SSBP4, SSR3, ST3GAL6, ST6GALNAC3, STAT3, STAT5A, STEAP4, STIP1, STK17B, STOM, STRAP, STUB1, STX11, TBC1D1, TCP11L2, TESPA1, TET3, TFRC, TIPARP, TIPRL, TMED5, TMEM63A, TNF, TNFAIP2, TNFAIP6, TNFRSF12A, TNFSF9, TNS3, TOMM20, TPBG, TPD52, TRIM26, TSC22D2, TSPAN15, TSPAN18, TSPAN2, TSPAN9, TSPO, TSPYL1, TTC9C, TTPAL, TUBA1A, TUBB6, TXNRD1, UAP1, UAP1L1, UBE2J2, UBE2V2, UCK2, UQCR10, USP14, USP25, USP53, VPS37B, WBP2, WDR89, WWC2, WWTR1, XIAP, YLPM1, YRDC, ZBTB25, ZBTB35, ZDHHC20, ZZEF1
Column: 41467_2025_58897_MOESM5_ESM.xlsx-HumanMouse-symbol_human

Genes (502): ABHD5, ABL2, ACTN4, ACVRL1, ADAMTS4, ADI1, ADK, ADPRH, AFF4, AGPAT4, AK3, AKAP12, AKT2, AMOTL1, ANGPT1, ANGPTL2, ANK1, ANKRD1, ANXA6, AP3S1, APOLD1, APRT, ARC, AREG, ARHGDIA, ARHGEF3, ARMCX2, ASB5, ASPH, ASPN, ATF1, ATF5, ATG12, ATL3, ATP1B1, ATP2C1, ATP6V0D1, ATP8B1, B3GALNT2, B4GALT5, BASP1, BCL10, BCL3, BGN, BIRC3, BMP2, C1D, CALM2, CALU, CAMK1D, CAMK2N1, CAT, CBFA2T3, CBX4, CCDC3, CCDC47, CCDC50, CCND1, CCND3, CCNG2, CCR4, CCRL2, CCT4, CD247, CD300LG, CD40, CD6, CD84, CD93, CDC42EP4, CDC42SE2, CDKN1A, CDV3, CEBPD, CHIC2, CHODL, CHORDC1, CILP, CILP2, CLNS1A, CNN2, CNOT3, COL15A1, COL1A2, COL3A1, COL4A2, COL5A3, COL6A1, COL6A3, CPD, CPE, CPNE3, CREM, CRLF3, CRTAP, CSRP2, CTDSP2, CTLA4, CTPS2, CTSH, CTSS, CXCL14, DDX54, DEPTOR, DGAT1, DMD, DNAJA1, DNAJB1, DNAJB6, DPH3, DPP4, DUSP10, DUSP3, DUSP4, E2F4, ECI1, ECM2, EDNRB, EEF1A1, EEIG2, EFEMP2, EHD1, EHD2, EIF4EBP1, EIF4G3, EIF6, ELF1, ELL, ELN, EMB, EMILIN1, EMP1, ENPP4, ERGIC1, ERO1A, ETNK1, EXOSC6, F2R, FADS3, FAM168B, FAM53C, FCGRT, FCRL1, FEM1A, FILIP1L, FKBP8, FLCN, FMOD, FN1, FOSL1, FOSL2, FRMD4B, FSCN1, FUNDC2, FUT8, G3BP1, GADD45G, GADD45GIP1, GALNT2, GAS2L3, GAS7, GATM, GBP5, GCH1, GDF10, GEM, GGT5, GLIPR1, GLRX, GNA11, GNB4, GNL3, GPM6B, GPR132, GPRC5A, GPX3, GRPEL1, GXYLT1, H6PD, HELB, HMGN2, HNRNPA3, HNRNPH2, HOXB7, HPGD, HS3ST1, HS3ST3B1, HSP90AA1, HSPB1, HSPH1, ICAM1, IER5, IFNAR1, IFNGR1, IFNGR2, IFRD1, IGFBP5, IGFBP6, IGFBP7, IL13RA1, IL15RA, IL6, IL6ST, INF2, INMT, INSIG1, IRAK3, ISG20L2, ITGA6, ITGBL1, ITM2C, ITPKC, JUND, KANK2, KCNB1, KCNN4, KDM6B, KDSR, KHDRBS3, KIN, KLF13, KLHL21, KLHL6, KPNA2, LAIR1, LAMB1, LARP4, LASP1, LDLR, LEPROT, LGALS8, LIMA1, LIMS2, LIN7A, LITAF, LMNA, LOX, LPIN1, LPL, LPXN, LRIG1, LRPAP1, LRRC32, LSM14A, LSM2, LSM4, LSP1, LTBP1, LUM, LUZP1, LY6E, LYPLA1, MAFB, MAGOHB, MAK16, MAPKAPK2, MARCKSL1, MAT2A, MDFIC, MFAP4, MFHAS1, MGP, MID1IP1, MIF4GD, MLF1, MMP19, MPP7, MPRIP, MPZL3, MRPL42, MS4A7, MSX1, MXRA7, MYD88, MYL9, MYOC, NCOA3, NDRG1, NDUFA5, NDUFB3, NEGR1, NFIL3, NGDN, NHERF2, NIP7, NNMT, NOAZFP, NOLC1, NOM1, NOP58, NPM1, NRARP, NRP1, NUP62, OLFML3, OPA3, ORAI2, ORMDL1, P2RX7, P4HA1, PABPC4, PAICS, PAMR1, PANX1, PARVB, PCOLCE2, PCSK7, PDE12, PDE3B, PDLIM5, PEA15, PECAM1, PENK, PFKFB3, PGAP1, PGP, PHLDA1, PHLDB1, PI16, PIGP, PIK3C2A, PIK3IP1, PKD2, PLAC8, PLAUR, PLCXD2, PLEKHB2, PLEKHM2, PLK2, PLTP, PLVAP, PMEPA1, POLE4, POLR3D, POLR3K, POU2AF1, PPM1D, PPP1R3C, PRDX3, PRELP, PRNP, PROS1, PRR13, PSAP, PSEN1, PSMB6, PSMD9, PTGIS, PTMA, PTOV1, PTPN1, PTPN7, PTPRJ, PTX3, PUM1, PVR, RAB11FIP1, RAB5B, RAB6B, RALB, RAMP3, RAPGEF5, RASA3, RASD1, RASGEF1B, RASSF4, RBBP4, RBMS2, RCAN3, RDX, REEP3, REEP5, REL, RFK, RGS1, RGS10, RGS16, RGS2, RHBDF2, RHEB, RNASEK, RNF122, RNF166, RNPS1, RPF1, RPL7L1, RPP14, RRAD, RSU1, RXRA, S1PR1, S1PR3, S1PR4, SAMD3, SAMD4A, SAMHD1, SAMSN1, SAP30, SAR1A, SC5D, SCN1B, SEC31A, SEH1L, SERPINE1, SERPINF1, SERPING1, SERPINH1, SERTAD2, SFRP4, SGCB, SGCE, SGK1, SH3BGRL, SH3BP4, SH3BP5, SH3PXD2B, SIPA1L1, SLAMF6, SLC1A5, SLC25A46, SLC25A5, SLC31A2, SLC35E1, SLC39A14, SLC43A3, SLC44A2, SLC7A5, SMAGP, SMC1A, SMOC2, SNAP29, SNAPC5, SNCG, SOBP, SP1, SPAG9, SPARCL1, SPINT2, SPSB1, SRGN, SSBP4, SSR3, ST3GAL6, ST6GALNAC3, STAT3, STEAP4, STIP1, STK17B, STOM, STRAP, STUB1, STX11, TBC1D1, TCP11L2, TESPA1, TET3, TFRC, TIPARP, TIPRL, TMED5, TMEM63A, TNF, TNFAIP2, TNFAIP6, TNFRSF12A, TNFSF9, TNS3, TOMM20, TPBG, TPD52, TRIM26, TSC22D2, TSPAN15, TSPAN18, TSPAN2, TSPAN9, TSPO, TSPYL1, TTC9C, TTPAL, TUBB6, TXNRD1, UAP1, UAP1L1, UBE2J2, UBE2V2, UCK2, USP14, USP25, USP53, VPS37B, WBP2, WDR89, WWC2, WWTR1, XIAP, YLPM1, YRDC, ZBTB25, ZBTB35, ZDHHC20, ZZEF1
Column: 41467_2025_58897_MOESM5_ESM.xlsx-HumanMouse-symbol_lemur

Genes (163): ABCG2, ABHD16A, ACADL, ACE, ACER2, ACTN3, ADH7, ADORA2A, ALDH3A1, APLP1, ARL5C, AVPI1, BCKDHB, BSCL2, CAPG, CASP12, CD200, CD68, CDC42EP2, CDC42EP5, CEBPA, CHTF8, CKB, CLEC4D, CMTM7, COTL1, CSF2RA, CST6, CXCL10, CXCL16, DAPK1, DAPL1, DBNDD2, DHRSX, DMKN, DNLZ, DPEP1, DUSP2, DUSP29, E2F6, EEF1G, EGLN2, EIF4A1, EPS8L2, FMO2, FOXS1, FUCA1, FXYD1, GABARAP, GBP5, GNA14, GNG10, GNG5, GPC3, HINT2, HS3ST1, HSD11B1, IFI30, IL34, ITM2A, ITPRIPL1, JAM2, LAT, LBP, LCN2, LIME1, LIN37, LMO7, LOXL1, LPL, LTBP4, MAN2B1, MAP1LC3A, MGST1, MKKS, MLLT11, MRPL38, MRPL53, MRPS24, MTMR11, MYOD1, NAPA, NAPSA, NKD2, NME1, NME2, NPPC, NPY1R, NUAK2, P2RY2, PCP4L1, PDCD2L, PGLYRP1, PGM5, PHOSPHO1, PI16, PID1, PINX1, PLA2G2D, PLAT, PLD4, PLSCR3, PPP2R3B, PPT2, PSEN2, PTGES, PTGFRN, PTPRCAP, PTPRR, PVALB, RAB24, RAMP1, RANGRF, RARRES2, RBM20, RBP1, RBP4, RENBP, RGPD4, RGS4, RIPPLY3, RPL22L1, RPP21, RPS17, RTN4RL1, RTP3, S100A13, SBSN, SCO2, SDC3, SDC4, SEMA6D, SERPINE2, SFXN1, SLC16A3, SLC39A1, SP140, SPOCK3, SPON1, ST3GAL4, ST3GAL6, ST6GALNAC6, TCEAL7, TGM2, THY1, TMEFF2, TMEM176A, TMEM176B, TMOD4, TNXB, TOMM6, TRAPPC5, TREX1, TSPAN13, TYMS, U2AF1, UCP2, USP2, VAMP8, VAT1, VCAM1, WBP1, WFDC1
Column: 41467_2025_58897_MOESM5_ESM.xlsx-LemurMouse-symbol_human

Genes (158): ABCG2, ABHD16A, ACADL, ACE, ACER2, ACTN3, ADH7, ADORA2A, ALDH3A1, APLP1, ARL5C, AVPI1, BCKDHB, BSCL2, CAPG, CD200, CD68, CDC42EP2, CDC42EP5, CEBPA, CHTF8, CKB, CLEC4D, CMTM7, COTL1, CSF2RA, CST6, CXCL10, CXCL16, DAPK1, DAPL1, DBNDD2, DHRSX, DMKN, DNLZ, DPEP1, DUSP2, DUSP29, E2F6, EEF1G, EGLN2, EIF4A1, EPS8L2, FMO2, FOXS1, FUCA1, FXYD1, GABARAP, GBP5, GNA14, GNG10, GNG5, GPC3, HINT2, HS3ST1, HSD11B1, IFI30, IL34, ITM2A, ITPRIPL1, JAM2, LAT, LBP, LCN2, LIME1, LIN37, LMO7, LOXL1, LPL, LTBP4, MAN2B1, MAP1LC3A, MGST1, MKKS, MLLT11, MRPL38, MRPL53, MRPS24, MTMR11, MYOD1, NAPA, NAPSA, NKD2, NPPC, NPY1R, NUAK2, P2RY2, PCP4L1, PDCD2L, PGLYRP1, PGM5, PHOSPHO1, PI16, PID1, PINX1, PLA2G2D, PLAT, PLD4, PLSCR3, PPP2R3B, PPT2, PSEN2, PTGES, PTGFRN, PTPRCAP, PTPRR, PVALB, RAB24, RAMP1, RANGRF, RARRES2, RBM20, RBP1, RBP4, RENBP, RGPD4, RGS4, RIPPLY3, RPL22L1, RPP21, RPS17, RTN4RL1, RTP3, S100A13, SBSN, SDC3, SDC4, SEMA6D, SERPINE2, SFXN1, SLC16A3, SLC39A1, SPOCK3, SPON1, ST3GAL4, ST3GAL6, ST6GALNAC6, TCEAL7, TGM2, THY1, TMEFF2, TMEM176A, TMEM176B, TMOD4, TNXB, TOMM6, TRAPPC5, TREX1, TSPAN13, TYMS, U2AF1, UCP2, USP2, VAMP8, VAT1, VCAM1, WBP1, WFDC1
Column: 41467_2025_58897_MOESM5_ESM.xlsx-LemurMouse-symbol_lemur

Genes (680): A2M, AASS, ABHD2, ABHD3, ABI2, ABL2, ABLIM1, ACSF3, ACVR2B, ADAM28, ADAM8, ADAMTSL3, ADAR, ADAT1, ADI1, ADPRHL1, AGFG1, AIF1L, AKAP12, AKNA, AKT3, ALDH1A2, ALG13, ALKBH2, ALOX5AP, ALPK3, AMD1, AMN, ANK3, ANKRD13D, ANKRD28, ANKRD35, ANKRD37, ANXA1, AOX1, AP3M2, APOC1, APOL6, AQP3, AQP9, ARC, AREG, ARHGAP24, ARHGAP4, ARHGEF9, ARL5B, ARMC10, ARMCX6, ARRDC2, ATF7IP2, ATL3, ATM, ATP1B1, AUTS2, B3GNT5, B4GALT1, B4GALT5, BAALC, BACH1, BANP, BASP1, BCAP29, BCAT1, BEST1, BICD1, BRD1, BTNL9, C17orf67, C1orf56, CA2, CA5B, CABP1, CADM2, CARNS1, CASK, CASP3, CASS4, CASZ1, CBL, CBLB, CBR3, CCDC141, CCDC152, CCDC69, CCDC92, CCL20, CCNH, CD109, CD38, CD40, CD46, CD83, CDC14A, CDH4, CDH6, CDO1, CEP350, CFLAR, CHL1, CHMP1B, CHORDC1, CHSY1, CIMIP2B, CKAP2, CKS2, CLCN5, CLEC14A, CLIC6, CLMN, CLSTN3, CNGA1, CNOT6L, CNR1, COL12A1, COL18A1, COL4A4, COL5A2, COL6A2, COL6A3, COL9A3, COX7A1, CPD, CPM, CPXM2, CRCP, CREBL2, CRISPLD2, CRTAP, CRYBG3, CSGALNACT1, CSNK2A2, CTSH, CXCL14, DAAM2, DAPK2, DBN1, DCP1A, DCTD, DCXR, DDB2, DECR1, DENND3, DEPTOR, DGKH, DHTKD1, DIS3, DKK3, DMWD, DNAJA4, DNAJB14, DNAJC18, DNASE1L3, DOCK5, DSC2, DSG2, DUSP4, DUSP5, DYNC1I1, DYNC2I1, ECHDC2, EDNRB, EEIG2, EFNB2, EGR3, EIF2AK2, ELK4, ELL2, ELP2, EMX2, EN1, ENAH, ENC1, ENPP4, ENPP5, ENTPD1, EPHA4, EREG, ERICH1, ERN1, ERO1B, EXOC8, EZR, F10, F8, FADS3, FAM107A, FAM131A, FAM162B, FAM43A, FARP1, FBLN1, FBP1, FCRL5, FGD4, FGF12, FGF2, FGF7, FHL5, FKBP11, FMNL1, FMO2, FN1, FOXC1, FRMD4B, FZD1, G0S2, GALM, GALNT11, GAMT, GBP5, GCA, GCC2, GCHFR, GDF11, GGA2, GGCX, GGT5, GJB2, GK5, GLIPR1, GLRX, GNB5, GPAT2, GPC6, GPR155, GPR183, GPRC5A, GPRIN3, GPSM2, GREM1, GSTK1, GZMA, H6PD, HAPLN2, HECA, HELB, HGF, HHIP, HIBCH, HIF3A, HIPK2, HK1, HNMT, HPGD, HSD17B7, HSPA1L, HSPB6, HSPD1, HSPH1, HTR1F, HTRA1, HUS1, ICAM4, IDH1, IDI1, IER5L, IFI44, IGFBP2, IGFBP5, IKZF2, IL1R1, IL1RAP, IL33R, IL6R, IL7R, IMPA2, INHBB, INMT, INSIG1, INSR, INTS6, IPO7, IQCK, IQGAP2, IRAK3, IRX2, ITGA10, JAG1, JAM3, JAZF1, JOSD1, JSRP1, KANK2, KCNB1, KDSR, KHDRBS3, KIAA1217, KIF11, KIF13B, KIF18A, KIF21A, KLHL21, KLHL8, KLRG1, KRT10, KYNU, LDB3, LDHB, LDLR, LEPR, LETMD1, LGI2, LGI4, LHFPL2, LITAF, LIX1L, LMCD1, LNPEP, LONP2, LONRF1, LPIN1, LPP, LRP1B, LRPPRC, LRRC1, LRRC2, LRRC8B, LSM10, LSR, LTBP2, LUZP1, LXN, LYPD6B, LYRM1, LZTS1, MAGEH1, MALT1, MAMDC2, MAP3K13, MAP3K4, MARCKS, MARCO, MBD4, MBNL3, MCC, MCTP1, MDFIC, MDM4, MET, METRNL, METTL15, METTL4, MFSD2A, MGAT4A, MGMT, MGP, MGST2, MIER2, MIS18BP1, MLF1, MLPH, MLXIP, MPZL2, MPZL3, MRPL1, MSH6, MSRB3, MTHFD2, MTRF1L, MXD4, MYADM, MYBL1, MYO5C, N4BP2L2, NAMPT, NCOA7, NDRG1, NEGR1, NEK1, NES, NET1, NETO1, NETO2, NEURL1B, NFATC2, NGFR, NMD3, NNMT, NPTX2, NR4A2, NR4A3, NRIP1, NRN1, NTRK2, NUMB, NXN, OAS2, OASL, ODF2L, OFD1, OGFRL1, OLFM1, OLR1, ORMDL1, OSBP, OSBPL10, OSBPL3, OSBPL8, OXNAD1, P2RX1, P2RX5, P4HA1, PABPC4, PAG1, PALMD, PARP8, PAWR, PCDH17, PCDH9, PCDHB1, PCSK7, PDE7A, PDGFRA, PDK4, PDP1, PDS5A, PDXDC1, PEBP4, PEG10, PFKFB3, PGAP1, PHACTR1, PHACTR4, PHKG1, PIK3IP1, PIK3R1, PITX1, PKNOX1, PLA2G2A, PLAGL1, PLAT, PLCXD3, PLEKHO1, PLIN5, PLN, PLXDC2, PM20D2, PMEPA1, PNMA1, POGZ, POLE3, POLQ, POLR2A, POLR3E, POSTN, PPCS, PPIF, PPIP5K1, PPM1E, PPM1K, PPM1L, PPP1R12B, PPP1R14C, PPP2R5C, PRDM1, PRKAR2A, PRKDC, PRMT2, PRNP, PROX1, PRR5L, PRRX1, PSME4, PTAR1, PTCH1, PTN, PTOV1, PTPRJ, PTPRK, RAB11FIP1, RAB21, RAB3GAP2, RALGPS2, RAMP3, RAPGEF5, RARRES1, RARS2, RASD1, RASGRP1, RASSF4, RBM41, RBM6, RBMS3, RCAN3, RECQL, REEP2, REL, RERG, REV3L, RGL3, RGS2, RGS5, RHOBTB3, RHOU, RIC3, RNASE1, RNF141, RNF180, RORA, RPGR, RPRD1A, RPS6KA2, RPS6KA5, RXRA, RYR3, S1PR5, SAMD3, SAT2, SC5D, SCN4B, SCN7A, SCN9A, SCRN3, SDCCAG8, SDS, SEL1L3, SENP5, SENP7, SERINC5, SERPINA5, SESN3, SESTD1, SETBP1, SFMBT2, SFRP2, SGMS2, SGPP2, SGTB, SH3RF1, SH3YL1, SHC2, SHE, SIGIRR, SIK3, SIPA1L1, SKIC3, SLC14A1, SLC16A7, SLC19A2, SLC1A3, SLC25A24, SLC25A36, SLC25A44, SLC29A2, SLC35F2, SLC35F5, SLC38A1, SLC4A8, SLC5A3, SLCO4A1, SLFN5, SLPI, SMARCA1, SMPD2, SNCA, SNRPN, SNX30, SNX9, SOX4, SPAG4, SPARCL1, SPOCK1, SPON2, SPRED3, SPRY2, SRGAP1, SSPN, SSTR2, STAG3, STARD4, STC1, STK4, STOM, STX2, STYXL1, SUGP2, SULF2, SVIP, SYAP1, SYNE2, SYNJ2, SYNPO, SYNPO2, SYTL2, SYTL3, SYTL4, TATDN1, TBC1D19, TBC1D2B, TBC1D4, TBC1D7, TC2N, TCTN1, TDG, TEAD1, TERF1, TERF2IP, TFDP1, TFPI, TFRC, TGFBI, TGFBR3, THAP2, THBD, THBS1, THBS4, THEM4, THRB, TIGD3, TIMP4, TLCD2, TLN2, TLR4, TMC8, TMEM117, TMEM120B, TMEM150C, TMEM158, TMEM170A, TMEM70, TMEM98, TMTC1, TNFAIP2, TNFRSF14, TNFRSF1B, TNFRSF4, TNFSF10, TONSL, TP53I11, TPO, TPRG1, TRAF5, TRHDE, TRIM56, TRIM69, TRIM7, TRIM72, TRNP1, TSTD1, TTBK2, TTC19, TTF1, TTL, TTN, TUSC3, TYW3, UACA, UBIAD1, UGCG, UGGT2, USP51, USP53, VCAN, VEGFA, VIT, VSIG4, WASF3, WDR59, WEE1, WNT5A, XRCC5, XRCC6, YPEL1, YTHDC2, ZBTB43, ZC3H8, ZC3HAV1, ZCCHC2, ZDBF2, ZEB2, ZFAND2A, ZFP30, ZIC1, ZNF184, ZNF235, ZNF276, ZNF317, ZNF428, ZNF532, ZNF831
Column: 41467_2025_58897_MOESM5_ESM.xlsx-Human-symbol_human

Paper: PMC12187938 (part 1 of 4)
